Paper: PMC7424369
Source: Rummagene, which extracts columns of genes from supplementary tables. Genes are given as human symbols even where the study used another organism, and not in the table's order.

Column: 6418460.f1.docx-0-Up-regulated_in_male
Caption: Table S1: the DEGs list between male and female samples for normal stomach tissues. Table S2: the DEGs list between male and female samples for normal esophagus tissues  Click here for additional data file
Genes (9): DAZ1, DDX3Y, EIF1AY, KDM5D, NLGN4Y, TMSB4Y, USP9Y, UTY, ZFY

Column: 6418460.f1.docx-1-Up-regulated_in_male
Genes (7): DDX3Y, EIF1AY, KDM5D, RPS4Y1, USP9Y, UTY, ZFY

Column: BMRI2020-6418460.nxml--Upregulated_genes_in_males
Caption: are located on X chromosome, and the cytoband of these genes is shown in **Table 4**  The cytoband of the 24 sex-biased genesSymbolSMC1ADDX3XSTSRIBC1ZFXEFHC2KDM6AJPXZRSR2PNPLA4ARSDGEMIN8C3orf79NLRP2
Genes (8): ARSL, CRISP2, DDX3Y, DDX43, KDM5D, PRDM7, TBL1Y, UTY

Column: BMRI2020-6418460.nxml--Unnamed_2
Caption: are located on X chromosome, and the cytoband of these genes is shown in **Table 4**  The cytoband of the 24 sex-biased genesSymbolSMC1ADDX3XSTSRIBC1ZFXEFHC2KDM6AJPXZRSR2PNPLA4ARSDGEMIN8C3orf79NLRP2
Genes (12): ARSD, DDX3X, EFHC2, GEMIN8, KDM6A, NLRP2, PNPLA4, RIBC1, SMC1A, STS, ZFX, ZRSR2
